Paper: PMC12068764
Gene lists read by software from the paper's tables and supplementary files (Rummagene). Names were converted to human gene symbols, whatever the organism studied; row order is not kept.

Column: 1414-431X-bjmbr-58-e14494.nxml-Table_2-Transcriptional_factor
Genes (19): BACH1 BPTF CEBPA ELSPBP1 FOXF2 FOXO4 HOXA9 JUN LEF1 MAS1 NF1 PAX4 PITX2 SP1 SREBF1 TCF4 TP53 VSX2 ZEB1

Column: 1414-431X-bjmbr-58-e14494.nxml-Table_2-Gene_symbol
Genes (21): BACH1 BPTF CEBPA ELSPBP1 ESR1 FOXF2 FOXO4 HOXA9 JUN LEF1 MAZ NF1 PAX4 PITX2 SP1 SREBF1 TBP TCF4 TP53 VSX2 ZEB1
